Source: Rummagene, which extracts columns of genes from supplementary tables. Genes are given as human symbols even where the study used another organism, and not in the table's order.

Genes (9): ALKBH5, FMR1, IGFBP1, IGFBP2, IGFBP3, METTL14, METTL16, RBM15B, RBMX
Column: fgene-13-982707.nxml--ID
Caption: network map of Gephi is derived, and the information of m6A regulators is selected (**Table 1**)  Nine m6A regulators information tables in the WGCNA high correlation moduleRBMXIGFBP3ALKBH5METTL14FMR1METTL16IGFBP1RBM15BIGFBP2

Paper: PMC9493306
